Gene lists read by software from the paper's tables and supplementary files (Rummagene). Names were converted to human gene symbols, whatever the organism studied; row order is not kept.

Genes (8): C12orf57 C2 C3 C4A C5 C6 C7 C9
Column: 12864_2026_13502_MOESM5_ESM.pdf-1-Unnamed_5

Paper: PMC13746701
